Paper: PMC10634773
Source: Rummagene, which extracts columns of genes from supplementary tables. Genes are given as human symbols even where the study used another organism, and not in the table's order.

Column: media-5.xlsx-SuppTable3_Validation_sgRNAs-gene
Caption: our top hits, totaling 292 genes, with five sgRNAs each and 540 negative controls (**Supplementary Table 1**)  Supplementary Table 1: Complete list of genes and sgRNAs for MACS-based screen. Supplementary Table 2: Primers used for CRISPR screens library prep. Supplementary Table 3: All sgRNAs used for validation experiments
Genes (26): CAMLG, CCDC22, CCDC93, COG3, COG6, COMMD1, COMMD10, COMMD2, COMMD3, COMMD4, COMMD5, COMMD6, COMMD7, COMMD8, COMMD9, GET1, GET3, GET4, LEO1, MAN1A2, MAN2A1, MGAT1, SMG7, TM9SF3, VPS35L, WASHC5

Column: media-3.xlsx-unt_negVpos-Symbol; media-3.xlsx-xbp_negVpos-Symbol
Caption: also found to be regulators of the high mannose epitope (Fig. 3b and c, **Source Data 3**)
Genes (284): ACTN4, ANAPC15, ANKRD18A, ANLN, ARF1, ARF3, ARF4, ARF5, ARF6, ARFGAP1, ARFGAP2, ARFGAP3, ARFGEF1, ARFGEF2, ARFIP1, ARFIP2, ARFRP1, ARL1, ARL10, ARL11, ARL13A, ARL13B, ARL14, ARL14EP, ARL14EPL, ARL15, ARL16, ARL17A, ARL2, ARL2BP, ARL3, ARL4A, ARL4C, ARL4D, ARL5A, ARL5B, ARL5C, ARL6, ARL6IP1, ARL6IP4, ARL6IP5, ARL6IP6, ARL8A, ARL8B, ARL9, ASB13, ATP1B3, ATP6AP1, ATP6AP2, ATP6V0C, ATP6V1C1, ATXN2L, BAG6, BCAP29, BCAP31, BEND2, BEND3, BEND4, BEND5, BEND6, BEND7, CAB39, CAB39L, CAMLG, CCDC22, CCDC57, CCNB1, CCNC, CCND3, CDKN2AIP, CDS1, CDS2, CERS1, COASY, COG1, COG2, COG3, COG4, COG5, COG6, COG7, COG8, COMMD1, COMMD10, COMMD2, COMMD3, COMMD3-BMI1, COMMD4, COMMD5, COMMD6, COMMD7, COMMD8, COMMD9, CREBBP, CSNK2B, CSTF2T, CTNNB1, CUL3, CYB5R4, DAXX, DCAF4, DERL1, DERL2, DERL3, DYNC2I1, E2F1, EIF4EBP2, ELOA, ELOF1, EMSY, EXOC7, FASN, FNDC3B, FUT4, GATB, GET1, GET3, GET4, GIGYF2, GNPTAB, GOLT1A, GOLT1B, HDAC3, HLCS, HNRNPA2B1, HRAS, HSD17B12, HSP90AA1, HSP90AB1, HSP90B1, HSPA14, IER3IP1, IL17RA, ILF2, ILF3, INO80C, KIF5B, KPNA2, KRTAP22-1, KRTAP6-1, LAMTOR1, LAMTOR2, LAMTOR3, LAMTOR4, LAMTOR5, LELP1, LEO1, M6PR, MAN1A1, MAN1A2, MAN1B1, MAN1C1, MAN2A1, MAN2A2, MAN2B1, MAN2B2, MAN2C1, MANBA, MANBAL, MANEA, MANEAL, MAPK14, MARK1, MARK2, MARK3, MARK4, MED16, MED24, MGA, MGAT1, MGAT2, MGAT3, MGAT4A, MGAT4B, MGAT4C, MGAT5, MGAT5B, MRPL13, MRPL36, MRPS16, MRPS26, MTMR9, NAA35, NAA38, NAGPA, NAIP, NAPG, NCOA6, NELFCD, NF1, NF2, NPRL3, NSD2, NSMCE1, ODAD3, ODR4, PAAF1, PCNP, PCP4L1, PDCD10, PDCD7, PGAP2, PIGC, PLPP1, PLPP2, PLPP3, PLPP4, PLPP5, PLPP6, PLPP7, PPP6C, PRAMEF6, PRKCSH, PTAR1, PTPN23, RAB21, RAB24, RAB2A, RAB3C, RAB3GAP1, RAB5A, RAB5B, RAB5C, RAB7A, RABGGTA, RABGGTB, RAD51B, RANBP1, RMC1, RNF20, RPUSD1, RPUSD2, RPUSD3, RPUSD4, RTTN, SCYL1, SCYL2, SCYL3, SEL1L, SETD1B, SGTA, SH3GLB1, SKIC8, SLC10A7, SLC35A2, SLC39A9, SMG7, SMIM30, SNX3, SNX5, SPACA1, STN1, STT3A, STT3B, STX5, TAF11, TAF13, TAF5, TASOR, TCEA1, TGFBRAP1, TM9SF3, TMED2, TRIM28, TUBE1, UBIAD1, UBL4A, UCN3, VHL, VMA12, VMA21, VPS25, VPS29, VPS35, VPS35L, VPS52, VPS72, WASHC4, WASHC5, WBP1, WDR83, XRCC4, XTBD1, ZEB1
